Paper: PMC9886283 (part 40 of 238)
Gene lists read by software from the paper's tables and supplementary files (Rummagene). Names were converted to human gene symbols, whatever the organism studied; row order is not kept.

Column: Table1.XLSX-target_module_up_symbol-Unnamed_215
Caption: Click here for additional data file
Genes (2454): AAGAB AAK1 AAR2 AARS1 ABCA2 ABCB7 ABCC2 ABCC5 ABCC6 ABCE1 ABCF2 ABCG1 ABHD17B ABHD2 ABHD4 ABHD6 ABL1 ABRAXAS2 ACAA1 ACADS ACAN ACAT1 ACBD3 ACE ACE2 ACKR4 ACLY ACP2 ACP5 ACSBG1 ACSL1 ACTG2 ACTL6A ACTL6B ACTN3 ACTR1A ACTR3B ACVR1 ACVR1B ACVR2A ACVRL1 ADA ADAM10 ADAM11 ADAM15 ADAM17 ADAMDEC1 ADAMTSL2 ADAP2 ADARB2 ADAT1 ADCY2 ADCY6 ADCY9 ADD1 ADGRB2 ADGRE5 ADGRG1 ADGRL4 ADIPOQ ADORA1 ADORA3 ADPGK ADPRM ADRA2A ADRB1 ADRB2 ADTRP AFF1 AFG3L2 AGA AGAP1 AGFG1 AGFG2 AGGF1 AGL AGPAT4 AGR2 AIDA AJAP1 AK5 AKAP17A AKAP3 AKAP5 AKR1C1 AKR1C2 AKT1 ALDH3B1 ALDOA ALDOC ALG6 AMD1 AMDHD2 AMZ2 ANAPC15 ANAPC5 ANG ANKFY1 ANKH ANKRA2 ANKRD12 ANKRD26 ANKRD27 ANKRD46 ANKRD6 ANKS1A ANO2 ANP32B ANXA10 AOC2 AOX1 AP1G2 AP3B2 AP3M2 APBA2 APBB2 API5 APLNR APOBR APOE APOL2 APOL3 APPBP2 APRT AQP1 AQP7 AQP9 ARAP3 ARF1 ARF4 ARFGAP1 ARFGEF1 ARFGEF2 ARFIP2 ARGLU1 ARHGAP19 ARHGAP25 ARHGAP33 ARHGAP44 ARHGEF15 ARHGEF17 ARHGEF2 ARL2BP ARL4A ARL4C ARL6IP1 ARL6IP5 ARMCX1 ARMCX4 ARMCX6 ARPC5L ARSD ASAH1 ASCC1 ASCC2 ASCL1 ASF1B ASGR1 ASH1L ASIC3 ASNSD1 ASPM ASXL1 ATAD2 ATAD2B ATF3 ATG13 ATG3 ATG4B ATG5 ATG7 ATOSB ATP11B ATP1B1 ATP5F1C ATP5IF1 ATP5MC1 ATP5MC2 ATP5PB ATP6V0A1 ATP6V0B ATP6V0E2 ATRAID ATRX ATXN1 AURKA AUTS2 AVEN AVL9 AXIN1 AXL AZIN1 B2M B3GALT2 B3GALT4 B4GALT2 B4GALT5 B4GAT1 B9D1 BACE2 BAG3 BAIAP3 BANF1 BATF3 BBS9 BCAR3 BCHE BCL2L1 BCL2L11 BCL2L13 BCL2L14 BCL2L2 BCL7B BCLAF1 BDH1 BECN1 BEST1 BEX4 BICD2 BIRC2 BIRC5 BLCAP BLMH BLTP2 BLVRA BMI1 BMP2 BMX BNIP3 BNIP3L BOLA1 BOP1 BPNT2 BRAP BRD1 BRD3 BRPF1 BRSK2 BSDC1 BSN BTBD1 BTN3A2 BUB1 BUB1B BUB3 BUD23 BZW1 BZW2 C11orf58 C1D C1S C1orf159 C1orf174 C21orf91 C2CD2 C2CD2L C2CD3 C2orf68 C3AR1 C5 C8orf33 CA11 CA4 CAB39 CAB39L CACFD1 CACNA1C CACNA1D CACNA1H CACNA1I CACNG2 CACNG3 CACNG4 CACTIN CAD CADM1 CADM4 CALB1 CALCOCO1 CALD1 CALHM2 CALM3 CALML3 CALY CAMK1G CAMK2A CAMK2N1 CAMKV CAMSAP2 CANX CAP1 CAPN1 CAPN10 CAPN15 CAPN3 CAPN5 CAPN7 CARM1 CARS1 CARTPT CASC3 CASP10 CBFA2T2 CBFA2T3 CBFB CBLB CBLL1 CBR1 CBS CBX3 CCDC134 CCDC177 CCDC28A CCDC28B CCDC90B CCIN CCL11 CCL13 CCL23 CCN4 CCNA1 CCNA2 CCNB2 CCND3 CCNF CCNJ CCNJL CCNL1 CCNL2 CCPG1 CCT3 CCT7 CCT8 CD151 CD1E CD2 CD200 CD36 CD40 CD59 CD74 CD99 CDADC1 CDC123 CDC14A CDC23 CDC25B CDC37L1 CDC42EP2 CDC45 CDC7 CDCA3 CDCA4 CDH1 CDH10 CDH11 CDH2 CDH20 CDH22 CDH3 CDK1 CDK10 CDK19 CDK3 CDK5 CDK5R2 CDK6 CDK7 CDKL2 CDKL3 CDKN3 CDR2 CDS2 CEBPD CEBPG CEBPZ CELF3 CEMIP2 CENPF CENPU CEP152 CEP164 CEP76 CEP97 CERK CERS4 CERT1 CES1 CETN3 CFAP44 CFAP45 CFAP69 CFB CHAF1B CHCHD2 CHEK2 CHERP CHKB CHM CHMP6 CHMP7 CHN1 CHP1 CHPF CIAO2B CIDEC CINP CITED2 CKAP2 CKAP5 CKB CKMT2 CLCN2 CLCN5 CLCN6 CLEC10A CLEC1A CLEC5A CLEC7A CLK2 CLN3 CLPB CLSTN1 CLSTN3 CLUL1 CMKLR1 CMTM6 CMTR1 CNKSR1 CNNM4 CNOT4 CNOT7 CNP CNPY3 CNR2 CNTLN CNTN2 COA1 COBL COG4 COL13A1 COL1A1 COL4A4 COL5A1 COL6A1 COL8A1 COL9A1 COLEC12 COLGALT1 COMMD4 COMMD8 COPB2 COPS6 COQ2 COQ8A COQ9 CORO1B COX5A COX6B1 COX6C COX7A2 CPA3 CPD CPEB1 CPLANE1 CPM CPNE1 CPNE7 CPSF6 CPVL CREBZF CRELD1 CRHR1 CRIP1 CROCC CRY2 CRYL1 CSDC2 CSE1L CSF1 CSK CSNK1E CSNK1G1 CSNK2A2 CSNK2B CSPP1 CSRNP3 CST3 CSTF1 CSTF2T CTAGE9 CTBP1 CTBS CTH CTNNAL1 CTNNBIP1 CTPS1 CTR9 CTSE CTSK CTSO CTSS CTSW CUBN CUL7 CUTC CWC25 CXCL12 CXCL2 CXCL5 CXCR4 CXCR6 CYB5R2 CYBB CYP20A1 CYP2D6 CYP3A5 CYP46A1 CYTH1 CYTH2 CYTH4 CYTIP DAGLA DALRD3 DARS1 DAXX DAZAP1 DAZAP2 DBF4 DBF4B DBN1 DCAF1 DCAF16 DCAF6 DCBLD2 DCHS1 DCK DCPS DCUN1D2 DDA1 DDIT3 DDT DDX1 DDX39A DDX46 DDX50 DDX54 DDX56 DECR1 DEK DELE1 DENND2D DENR DEPTOR DESI2 DFFA DGCR2 DGCR8 DGKZ DHDDS DHRS3 DHRS7 DHRS7B DHX29 DHX38 DIP2C DIPK2B DIRAS2 DKC1 DLAT DLD DLG2 DLGAP1 DLGAP5 DMAC2L DMXL1 DNAH17 DNAH6 DNAH7 DNAI4 DNAJA2 DNAJB2 DNAJB5 DNAJB6 DNAJC1 DNAJC10 DNAJC16 DNAJC17 DNAJC24 DNAJC28 DNAJC9 DNASE1 DNASE1L1 DNM1 DNMT3A DNPEP DOCK1 DOCK3 DOK2 DOK3 DOLK DOLPP1 DOP1B DPEP2 DPF3 DPM1 DPP3 DPP4 DPT DPY19L1 DPYSL3 DRAM1 DRAP1 DROSHA DSC2 DSC3 DSCC1 DSG1 DSTYK DTNA DTX2 DTX3 DTX4 DTYMK DUSP11 DUSP26 DUSP7 DUSP8 DUT DYNLL1 DYRK2 DYRK3 DZIP3 E2F2 ECHS1 EDEM1 EDIL3 EED EEF1A1 EEF1D EFCAB11 EFCAB14 EFEMP2 EGF EGLN3 EIF3H EIF3J EIF3K EIF4A1 EIF4A3 EIF4EBP1 EIF5 EIF5B EIF6 ELAVL1 ELF1 ELF3 ELK1 ELK4 ELL2 ELMO1 ELMO2 ELOA ELOVL1 ELOVL4 ELOVL6 ELP1 EMC8 ENO2 ENOX2 ENSA ENTREP2 EOGT EOLA2 EP300 EPB41L3 EPB41L4A EPHA3 EPHB1 EPHB2 EPPK1 EPS15L1 ERAL1 ERC2 ERCC2 ERCC3 ERH ERLIN1 ERN1 ERO1A ESR2 ETFDH ETV3 ETV6 EXO1 EXOC2 EXOSC7 EXOSC8 EXOSC9 EXT2 EZH1 F10 F3 FABP4 FABP6 FADS1 FADS3 FAHD2A FAM110B FAM111A FAM13B FAM163A FAM184A FAM20B FAM216A FAM222B FAM50A FAM8A1 FANCC FANCL FARP1 FAS FASN FASTKD2 FBLN5 FBN1 FBXL18 FBXL2 FBXO11 FBXO22 FBXO42 FBXO7 FBXW4 FCN3 FDFT1 FEM1B FFAR3 FGD6 FGF12 FGFR4 FHIP2B FHL5 FICD FKBP14 FKBP1B FKBP3 FKBP9 FKRP FLNA FLNB FLRT1 FLT4 FOLR2 FOXA1 FOXC2 FOXE1 FOXG1 FOXI1 FOXL2 FOXN1 FOXO4 FPR2 FTO FTSJ1 FUCA1 FUS FXR2 FXYD3 FXYD7 FZD1 FZD4 FZD6 FZD7 G3BP1 G6PC3 GAB1 GABBR1 GABBR2 GABPB1 GABRA1 GABRA4 GABRB3 GABRD GAGE1 GAL3ST1 GALE GALNS GALNT1 GALNT10 GALNT2 GAN GAP43 GAPVD1 GAR1 GARRE1 GART GASK1B GATA2 GATA6 GATAD2A GATD3 GBX2 GCK GCLM GDAP2 GDI1 GDPD5 GFOD1 GFPT1 GGCX GGNBP2 GINS1 GINS3 GINS4 GJA5 GK3 GLDC GLI2 GLMN GLRX3 GLRX5 GLT8D2 GLUL GLYR1 GM2A GNA11 GNA15 GNAI1 GNAI2 GNB1L GNS GOLGA1 GPATCH1 GPATCH2L GPER1 GPI GPKOW GPM6A GPN1 GPN3 GPNMB GPR107 GPR153 GPR157 GPR162 GPR171 GPR176 GPR20 GPR4 GPR63 GPR87 GPRASP1 GPRASP3 GPT GPX1 GPX2 GRIK4 GRIN1 GRK4 GSTP1 GSTT2 GTF2B GTF2F1 GTF2H5 GTPBP2 GTPBP4 GUCY1B1 GUK1 GYG1 H1-2 H2AZ2 H2BC11 H2BC21 H2BC5 H6PD HABP4 HAPLN2 HBB HCCS HCFC2 HCLS1 HDAC1 HDAC2 HDAC6 HDDC2 HDHD5 HEBP2 HECTD3 HEMK2 HEPH HERC2 HERC4 HERC6 HERPUD1 HES1 HES2 HEXA HEXB HFE HIF1AN HIF3A HIGD2A HIKESHI HIP1R HIPK2 HK3 HLA-B HLA-DMA HLA-DRA HLA-DRB1 HLCS HLTF HLX HMBS HMG20B HMGN4 HMGXB3 HNRNPA0 HNRNPA1 HNRNPK HNRNPR HOMER3 HOXA1 HOXA2 HOXA7 HOXC6 HOXD3 HPCA HPRT1 HPS1 HPSE HRK HS2ST1 HS3ST1 HS6ST1 HSBP1 HSD17B14 HSD17B2 HSDL2 HSF1 HSF2 HSPA12A HSPA4 HSPA9 HSPB3 HSPD1 HTATSF1 HTR1E HTR2B HTRA2 IARS1 IBTK ICAM5 ICE2 ICMT IDE IDI1 IER3 IFIH1 IFT140 IFT38 IFT74 IGBP1 IGF1R IGSF9B IKBKB IKBKE IKZF1 IKZF3 IL13RA1 IL16 IL17B IL17RC IL1A IL1B IL21R IL2RA IL7 ILK ILRUN IMP3 IMPA1 IMPDH2 INHBA INSM1 INTS11 IP6K1 IPO5 IPO9 IQCK IQGAP2 IQSEC2 IQSEC3 IREB2 IRF1 IRF3 IRF6 IRS2 IRX4 ISG15 ITGA6 ITGA8 ITGAV ITGAX ITGB1BP1 ITGB2 ITGB3BP ITIH5 ITM2B ITPKC JADE2 JAK3 JCAD JCHAIN JHY JMJD1C JMJD6 JOSD1 JPH2 JUNB KALRN KANSL1L KARS1 KAT2B KAT7 KAZN KCNA5 KCNAB1 KCNAB3 KCNC4 KCND3 KCNH6 KCNIP1 KCNIP2 KCNJ10 KCNJ15 KCNJ3 KCNJ8 KCNJ9 KCNK12 KCNMB4 KCNN3 KCNQ2 KCTD13 KCTD15 KCTD17 KCTD20 KCTD5 KDELR3 KDM1A KDM3A KDM3B KDM4D KDM5B KDM6B KDR KEAP1 KHDRBS1 KHDRBS2 KHNYN KIAA0319 KIAA0753 KIAA1549L KIF15 KIF20A KIF20B KIF23 KIF5A KIFAP3 KIT KLF2 KLF4 KLF5 KLF6 KLF8 KLHDC10 KLHDC2 KLHL21 KLHL24 KLHL36 KLHL9 KLRB1 KLRD1 KMT2B KNOP1 KPNA5 KPNB1 KRT19 KRT37 KRT5 KRT75 KRT76 KYNU L3MBTL1 LAIR1 LAMB2 LAMB4 LANCL2 LARGE1 LARP4 LATS1 LBR LCMT1 LCOR LDAH LDB2 LDB3 LDHA LDLR LFNG LGALS8 LGALS9 LGALSL LGMN LHFPL6 LHPP LIG1 LIMA1 LIN7C LIPA LLGL1 LMNB1 LOXL1 LPAR2 LPAR6 LPGAT1 LPIN1 LPL LPP LPXN LRCH3 LRIF1 LRP10 LRRC15 LRRC17 LRRC32 LRRC59 LSM3 LSM4 LSM6 LTBP2 LTF LUC7L2 LY6E LY6G6C LYN MACO1 MAD2L1 MAFF MAFG MAG MAGOHB MAK16 MAL MALT1 MAN1A2 MANBA MANF MAP2K2 MAP2K5 MAP3K13 MAP3K3 MAP3K4 MAP3K5 MAPK11 MAPK1IP1L MAPK8IP2 MAPKAPK2 MAPRE2 MARCKSL1 MARK2 MAST2 MATN1 MAU2 MAZ MBIP MBNL1 MBTD1 MC4R MCAM MCFD2 MCM2 MCM3 MCOLN1 MCPH1 MCUR1 ME2 MED14 MED22 METRN METTL2B METTL4 METTL5 MFAP1 MFAP3 MFGE8 MFN2 MGAT4B MGST2 MICAL2 MICALL1 MID2 MILR1 MINDY1 MIS18A MISP MITF MKNK1 MKRN2 MLEC MLLT3 MME MMP1 MMP2 MMP24 MMP27 MMUT MNDA MNMIP1 MNX1 MOAP1 MOB3B MOCS1 MOCS2 MOCS3 MOK MPG MPPED1 MPZ MR1 MRAS MRM1 MRM3 MROH7 MRPL12 MRPL17 MRPL18 MRPL20 MRPL23 MRPL24 MRPL3 MRPL42 MRPS10 MRPS31 MRPS33 MRPS35 MS4A1 MS4A2 MSH2 MSH6 MSL1 MT3 MTA1 MTAP MTCH2 MTDH MTERF4 MTF2 MTMR11 MTMR2 MTNAP1 MTRF1 MTSS1 MTUS1 MYBBP1A MYBL2 MYBPC3 MYCBP2 MYH7B MYLK MYO15B MYO1D MYO1F MYO5A MYO6 MYO7A MYO9A MYO9B MZB1 N4BP1 NAA15 NAA50 NACAD NAGLU NAMPT NAP1L1 NAPA NARS1 NBEAL2 NCAN NCAPG2 NCBP1 NCDN NCKIPSD NCOA1 NCOA3 NDC80 NDP NDUFA1 NDUFAB1 NDUFB1 NDUFB11 NDUFB3 NDUFC1 NDUFS1 NEB NEDD4 NEDD4L NEMP1 NENF NETO2 NEU1 NEU3 NEURL1 NEUROD2 NFASC NFATC2IP NFATC3 NFATC4 NFE2L1 NFE2L3 NFIX NFKBIA NFKBIB NFKBIE NFKBIL1 NFS1 NGF NHLH1 NHP2 NIBAN1 NID1 NIN NIPA2 NIPSNAP1 NIPSNAP3B NISCH NLGN3 NLGN4Y NLRP3 NME4 NME7 NMRK1 NOC3L NOCT NOL9 NONO NOP14 NOP16 NOTCH1 NOTCH4 NPAT NPC1 NPC2 NPHP4 NPL NPLOC4 NPM1 NPR3 NPRL2 NPTN NR1H2 NR4A3 NRBF2 NRCAM NRDC NRDE2 NRF1 NRG1 NRL NRP2 NSD3 NSF NSMAF NTAN1 NTM NUCB1 NUCB2 NUCKS1 NUDT9 NUFIP1 NUMA1 NUP188 NUP205 NUP37 NUP43 NUP54 NUP62 NUP88 NXPH3 NXT2 NYNRIN OAS3 ODR4 OGDH OGFR OGG1 OLA1 OLFML1 OLIG2 OMG OPA3 OPCML OPN3 OR10H3 ORC5 OS9 OSBPL2 OSGIN2 OTUD4 OVOL2 OXLD1 OXSM P3H3 P4HB PA2G4 PACC1 PACS1 PACSIN3 PAFAH1B3 PALB2 PANK3 PAPSS1 PARL PARP1 PARP11 PARP2 PARP4 PARVA PATJ PBLD PC PCBD1 PCCB PCDH7 PCDHA9 PCDHB6 PCF11 PCGF2 PCK2 PCMT1 PCNT PCNX4 PCSK1N PCYOX1 PCYT1A PDCD11 PDCD6 PDE2A PDE4A PDE4D PDE7B PDHB PDIA5 PDK2 PDLIM4 PDP1 PDPK1 PDPN PDPR PDS5A PDYN PDZD7 PEA15 PEBP1 PELP1 PES1 PEX11A PEX11B PEX14 PEX2 PEX5L PEX6 PFDN5 PFKFB1 PFKFB2 PFKP PGAP1 PGAP6 PGBD5 PGD PGGHG PGM1 PGP PGPEP1 PGS1 PHC3 PHF1 PHF24 PHF8 PHIP PHKA1 PHKG2 PI3 PI4K2A PI4KA PIAS4 PIBF1 PICALM PIEZO2 PIGA PIGB PIGF PIGK PIGL PIGN PIGZ PIK3CA PIK3R3 PIK3R5 PIKFYVE PILRA PINK1 PIPOX PITPNM1 PITRM1 PKIG PKMYT1 PKN1 PKNOX2 PLA2G15 PLA2G6 PLAU PLCB3 PLCD1 PLCE1 PLCH2 PLEKHA2 PLEKHA6 PLIN1 PLIN3 PLK3 PLPP3 PLPPR4 PLS1 PLSCR1 PLTP PLXNA2 PLXNA3 PMAIP1 PMVK PNP PNPLA2 PNPO PNRC1 POFUT1 POFUT2 POLA2 POLB POLD1 POLD3 POLDIP2 POLE2 POLE3 POLH POLI POLR1C POLR3C POLR3K POMGNT1 POU2AF1 PPA2 PPARA PPARD PPFIA3 PPIA PPIB PPIC PPIF PPIP5K1 PPM1A PPM1F PPP1CA PPP1CB PPP1CC PPP1R12A PPP1R12B PPP1R13B PPP1R15A PPP1R16B PPP1R26 PPP1R3A PPP1R9A PPP2R1A PPP2R3B PPP2R3C PPP2R5B PPP3CA PPP3CC PPP4R2 PPP6R3 PPWD1 PQBP1 PRC1 PRCP PRDM13 PRDX3 PRDX4 PREB PRELP PRKAA1 PRKAA2 PRKAB2 PRKAG1 PRKCH PRKCQ PRKD3 PRKG1 PRLR PRMT2 PROCR PROS1 PRPF3 PRPF40A PRPH2 PRPS2 PRSS23 PRUNE1 PRX PSAT1 PSG2 PSIP1 PSKH1 PSMA3 PSMA4 PSMA6 PSMB3 PSMB6 PSMB7 PSMB8 PSMC4 PSMD11 PSMD13 PSMD9 PSME1 PSME3 PSME4 PSMF1 PSMG1 PSPH PTAFR PTBP1 PTCH1 PTDSS1 PTGES PTGES3 PTGS2 PTK2B PTK7 PTP4A1 PTPA PTPN12 PTPN14 PTPN2 PTPN3 PTPRC PTPRF PTPRO PTPRR PTPRT PTTG1 PURA PUS7 PYCARD PYCR1 PYCR3 QDPR QTRT1 R3HCC1 R3HCC1L R3HDM2 RAB14 RAB21 RAB23 RAB25 RAB27A RAB2A RAB33A RAB33B RAB3GAP2 RAB4A RAB5A RAB5B RAB5C RAB6B RACGAP1 RACK1 RAD17 RAD23B RAD9A RALB RALGPS1 RALYL RANBP10 RAP1B RAP1GAP RAP2B RARRES1 RASA1 RASAL2 RASGRF1 RASSF2 RBBP4 RBBP6 RBBP7 RBFA RBM14 RBM23 RBM28 RBM3 RBM39 RBM4 RBM41 RBM42 RBM5 RBP4 RCAN3 RCBTB2 RCHY1 RCN1 RCN2 RCOR1 RDH5 REEP2 RELB RETREG3 RFC4 RFK RFPL2 RFXAP RGL1 RGP1 RGS12 RGS16 RGS19 RHCE RHEB RHOQ RHOT2 RIDA RIMS3 RIPK1 RIPK2 RIT1 RITA1 RLIG1 RMC1 RMDN3 RNASEH2A RNF11 RNF138 RNF170 RNF19B RNF24 RNF25 RNF41 RNF43 RNF44 RNF5 RNF7 RNFT1 RNFT2 RNGTT RNMT RNPEP RNPEPL1 RNPS1 RO60 ROR2 RORC RPA3 RPE RPL11 RPL14 RPL17 RPL23A RPL28 RPL31 RPL35A RPL39L RPL41 RPL7A RPLP1 RPP30 RPRM RPS15A RPS17 RPS2 RPS23 RPS25 RPS29 RPS3A RPS4X RPS6KA1 RPS6KA4 RPS6KA5 RPS6KB2 RPS7 RPS8 RPUSD2 RRAS2 RRM1 RRP15 RRP8 RRS1 RSAD2 RSU1 RTP4 RTRAF RUFY3 RUVBL1 RXRG RXYLT1 SAC3D1 SACM1L SACS SAP18 SAP30 SAP30L SARDH SAT1 SATB1 SC5D SCAF8 SCAMP2 SCAMP5 SCAND1 SCARA3 SCCPDH SCD SCN2B SCN4A SCNM1 SCPEP1 SCRG1 SDF2 SDF4 SDHB SDS SEC24A SEH1L SELE SELENOP SELENOT SELL SELPLG SEMA3C SEMA3G SEMA4D SEMA6C SENP6 SENP7 SERP1 SERPINB1 SERPINB6 SERPINE2 SESN1 SETD1B SETD3 SETD6 SETMAR SETX SF1 SF3A3 SF3B3 SFN SFPQ SFRP5 SFSWAP SFXN1 SGCB SGCE SGMS1 SGPL1 SGPP1 SH2B2 SH2B3 SH3BGR SH3BGRL3 SH3GLB1 SH3GLB2 SH3TC1 SHCBP1 SHFL SHLD2 SHOC2 SIAH2 SIGLEC8 SIGLEC9 SIGMAR1 SIKE1 SIN3B SIRT4 SKI SKIC2 SKIC8 SKP1 SLAMF7 SLC11A1 SLC11A2 SLC12A2 SLC12A5 SLC12A9 SLC16A4 SLC16A5 SLC16A7 SLC17A9 SLC19A2 SLC1A3 SLC20A2 SLC22A4 SLC24A2 SLC25A1 SLC25A4 SLC25A44 SLC25A46 SLC27A2 SLC27A3 SLC27A6 SLC29A1 SLC29A3 SLC31A1 SLC35A1 SLC35A3 SLC35C1 SLC35E2B SLC35F2 SLC37A4 SLC38A6 SLC39A4 SLC41A3 SLC4A3 SLC52A2 SLC67A1 SLC67A2 SLC6A11 SLC6A12 SLC6A9 SLC8A2 SLC9A1 SLC9A2 SLC9A5 SLC9A7 SLIRP SLIT3 SLITRK2 SLITRK5 SLPI SMAD4 SMARCA4 SMARCD2 SMARCD3 SMARCE1 SMC4 SMC5 SMG1 SMIM7 SMNDC1 SMPX SMS SMUG1 SMURF2 SMYD2 SNAI2 SNAP23 SNAP29 SNAPC4 SNCAIP SNCB SNCG SNRNP200 SNRNP40 SNRNP70 SNRPB SNRPC SNRPD1 SNRPD3 SNRPE SNRPF SNRPG SNRPN SNU13 SNW1 SNX11 SNX24 SNX27 SOAT1 SOCS2 SOD1 SORBS3 SORD SOS1 SOX17 SOX18 SOX2 SOX21 SPAG5 SPATA7 SPATS2 SPATS2L SPCS1 SPDEF SPDL1 SPI1 SPIDR SPOCK3 SPP1 SPR SPRED2 SPRR1B SPRY1 SPTAN1 SPTLC2 SQOR SREBF2 SRGAP2 SRM SRPK3 SRRM1 SRRT SRSF3 SRSF7 SS18 SS18L2 SSBP1 SSBP2 SSBP3 SSX7 ST3GAL1 ST3GAL2 ST3GAL5 ST7 ST8SIA3 STAG2 STAMBP STARD13 STARD3 STARD5 STAT6 STIMATE STK10 STK17A STK26 STK38 STK4 STMN3 STOM STOML2 STX12 STX17 STX1A STX3 STX7 STXBP1 STYK1 SUCLG2 SULT1A2 SULT4A1 SUMO3 SUPT16H SURF1 SUV39H1 SUV39H2 SYMPK SYNCRIP SYNDIG1 SYNE3 SYNM SYPL1 TAB2 TACC3 TAF1A TAF4B TAF6 TAF6L TAF9B TAL1 TANC2 TAOK3 TARBP2 TARS1 TARS2 TAS2R16 TATDN2 TAX1BP1 TBC1D10B TBC1D17 TBC1D8 TBCC TBCE TBL3 TBP TBPL1 TBR1 TBX19 TBX2 TBX6 TBXA2R TCEAL2 TCEAL4 TCERG1 TCF3 TCFL5 TCN1 TCP1 TCP11L1 TCTA TCTN1 TDG TDP1 TDP2 TDRD7 TEF TEK TENM4 TEP1 TERF2IP TERT TESC TET3 TF TFAP2A TFB1M TFE3 TFR2 TGFA TGFB1 TGFB3 TGFBR2 TGIF1 THAP10 THAP7 THBD THBS1 THUMPD1 THUMPD2 THY1 TIAM1 TICAM1 TIMCC TIMM8A TIMP2 TIPARP TIPIN TJP1 TLK1 TLN2 TLR5 TM2D3 TM9SF2 TMBIM6 TMCC2 TMCO1 TMCO6 TMED3 TMEM109 TMEM126B TMEM132A TMEM134 TMEM177 TMEM184C TMEM185B TMEM204 TMEM223 TMEM258 TMEM259 TMEM33 TMEM35A TMEM40 TMEM50A TMEM59L TMEM70 TMEM80 TMEM8B TMF1 TMLHE TMOD3 TMPRSS3 TMX1 TMX4 TNC TNFAIP3 TNFRSF10B TNFRSF11A TNFRSF14 TNFRSF1A TNN TNNI3 TNPO2 TNS4 TOE1 TOGARAM1 TOLLIP TOM1 TOMM20 TOMM22 TOP3B TOPBP1 TOR1A TOR1B TOR4A TP53 TP53AIP1 TP53I11 TP63 TP73 TPCN1 TPD52 TPM1 TPX2 TRA2B TRAF6 TRAIP TRAK2 TRAM1 TRANK1 TRAPPC14 TRAPPC2 TRAPPC4 TRAPPC9 TRHDE TRIM13 TRIM2 TRIM28 TRIM38 TRIP11 TRIP13 TRIP6 TRMT2B TRMT61B TRMU TRNAU1AP TRO TSC1 TSC22D3 TSEN2 TSHZ2 TSLIG2 TSNAX TSPAN14 TSPAN4 TSPAN8 TSPYL2 TSSC4 TST TTC13 TTC19 TTK TTLL7 TUBB TUBB3 TUBB4B TUFT1 TUSC2 TUSC3 TUT1 TWF1 TWF2 TXK TXLNA TXNDC15 TXNIP TXNL1 TXNL4B TXNRD1 TXNRD2 TXNRD3 TYMP TYROBP U2AF2 UAP1 UAP1L1 UBA2 UBAP1 UBE2A UBE2E1 UBE2G1 UBE2G2 UBE2J1 UBE2L6 UBE2M UBE2S UBE2V2 UBE2W UBE3B UBE3C UBOX5 UBQLN2 UBR5 UBTD1 UBXN6 UBXN7 UCP3 UEVLD UFC1 UGGT1 ULK1 UMPS UNC13A UNC45A UNC5B UNC5C UNG UPF1 UPF3A UPF3B UQCRC1 USB1 USF2 USO1 USP1 USP19 USP22 USP27X USP32 USP34 USP39 USP46 USP48 USP7 UTP11 UTP18 UTP3 UTRN VAMP3 VAMP8 VAPB VAT1 VAV3 VCPIP1 VEGFA VEGFC VGLL4 VILL VPS11 VPS28 VPS35L VPS41 VPS53 VTN WASF3 WASHC5 WDHD1 WDR1 WDR13 WDR19 WDR43 WDR44 WDR45 WDR46 WDR47 WDR6 WDR7 WDR74 WDTC1 WEE1 WHR1 WIF1 WIPF2 WIPI1 WNT11 WNT5B WNT6 WRN WWTR1 XPO6 XPO7 XRCC4 YAF2 YARS1 YIPF1 YIPF3 YIPF5 YJU2B YKT6 YME1L1 YPEL1 YWHAE ZBED5 ZBTB17 ZBTB22 ZBTB3 ZBTB7B ZC3H12A ZC3H15 ZC4H2 ZCWPW1 ZDHHC14 ZER1 ZFAND1 ZFAND6 ZFP2 ZFP36 ZFR2 ZFYVE26 ZHX2 ZHX3 ZIC1 ZKSCAN1 ZKSCAN8 ZMAT4 ZMYM1 ZMYM3 ZMYND8 ZNF12 ZNF132 ZNF135 ZNF154 ZNF175 ZNF180 ZNF197 ZNF202 ZNF207 ZNF224 ZNF225 ZNF253 ZNF264 ZNF276 ZNF277 ZNF280B ZNF280D ZNF318 ZNF33B ZNF350 ZNF365 ZNF385D ZNF391 ZNF394 ZNF428 ZNF44 ZNF442 ZNF451 ZNF473 ZNF500 ZNF506 ZNF532 ZNF544 ZNF550 ZNF551 ZNF557 ZNF562 ZNF589 ZNF593 ZNF623 ZNF638 ZNF696 ZNF74 ZNF768 ZNF787 ZNF79 ZNF93 ZNHIT3 ZSWIM1 ZW10
